Paper: PMC6636057
Gene lists read by software from the paper's tables and supplementary files (Rummagene). Names were converted to human gene symbols, whatever the organism studied; row order is not kept.

Column: 12916_2019_1364_MOESM1_ESM.xlsx-Table_S2a-Unnamed_3
Caption: Data for this study were collected from the eMERGE Network [**1**]  One excel file with 6 master tables divided into 18 table-sheets. (XLSX 227 kb)
Genes (8): COMMD1, FAM107B, FAM171A1, PARVB, PNPLA3, PTPRN2, SAMM50, ZNF101

Column: 12916_2019_1364_MOESM1_ESM.xlsx-Table_S2b-Unnamed_3
Caption: Data for this study were collected from the eMERGE Network [**1**]  One excel file with 6 master tables divided into 18 table-sheets. (XLSX 227 kb)
Genes (9): CLRN1, NRG3, PNPLA3, PTPRD, PTPRG, SAMM50, SEMA5A, SORCS3, TRAP1

Column: 12916_2019_1364_MOESM1_ESM.xlsx-Table_S2c-Unnamed_3
Caption: Data for this study were collected from the eMERGE Network [**1**]  One excel file with 6 master tables divided into 18 table-sheets. (XLSX 227 kb)
Genes (5): CDH3, ERBB4, FOXN3, TNR, ZFP90

Column: 12916_2019_1364_MOESM1_ESM.xlsx-Table_S2e-Unnamed_3
Caption: Data for this study were collected from the eMERGE Network [**1**]  One excel file with 6 master tables divided into 18 table-sheets. (XLSX 227 kb)
Genes (6): AGAP1, OSBPL5, PDE7B, PTPRD, SP4, XDH

Column: 12916_2019_1364_MOESM1_ESM.xlsx-Table_S4a-Table_S4a_eQTL_annotation_of_ascoiated_SNPs_for_NAFLD-GWAS_NAS_Score_Fibrosis_and_Liver_enzymes
Caption: Data for this study were collected from the eMERGE Network [**1**]  One excel file with 6 master tables divided into 18 table-sheets. (XLSX 227 kb)
Genes (61): A3GALT2, ABCA7, AFG2B, AGPAT5, ALG10B, AP2B1, ARL4A, ATP13A1, BAIAP2L2, CAST, CDH1, CHCHD5, CHCHD6, CPNE8, DNAH11, DPY30, DUOX2, EIF3L, ERAP1, ERAP2, FAM177A1, FOXD4L1, GATAD2A, GCAT, GPR27, HDHD5, HMBS, IL17RA, IL36A, IL36RN, IL38, ITPR3, KIF16B, KIF21A, KLF4, MAU2, MCF2L2, MRPL39, NKTR, OSBPL5, PLA2G15, PLXNA1, PNPLA3, PSD4, PXN, RMDN1, SAMM50, SCRN2, SDC1, SH3BP1, SLC25A18, SLC28A3, SNRPB2, SP4, TGFB1, TMEM121B, TRIM61, TXNRD3, VPS11, XDH, ZFP90

Column: 12916_2019_1364_MOESM1_ESM.xlsx-Table_S4b-Unnamed_8
Caption: Data for this study were collected from the eMERGE Network [**1**]  One excel file with 6 master tables divided into 18 table-sheets. (XLSX 227 kb)
Genes (27): ACSM2A, ACSM2B, ATP13A1, CILP2, COL13A1, CREB5, CTSB, DISC1, FABP1, FDFT1, GATAD2A, GCKR, MAU2, NDUFA13, NOS1AP, NR5A2, OSBPL5, PNPLA3, PTPRG, SDC1, SP4, SRD5A2, THNSL2, TRIB1, XDH, ZFP90, ZNF101

Column: 12916_2019_1364_MOESM1_ESM.xlsx-Table_S5-Table_S5_Gene-Based_association_results_for_NAFLD_GWAS_using_MAGMA_at_p_0_05
Caption: Data for this study were collected from the eMERGE Network [**1**]  One excel file with 6 master tables divided into 18 table-sheets. (XLSX 227 kb)
Genes (725): A2M, AAAS, AARD, ABCA13, ABCB5, ABCC3, ABHD8, ABL1, ABRA, ABT1, ACER3, ACKR1, ACKR5, ADCY1, ADGRB3, AFDN, AGAP2, AGPAT5, AIP, AK4, AKAP7, AKR1B1, AKR7A2, ALDH1A3, ALDH8A1, ALG1, ALG10B, AMDHD2, ANKHD1, ANKLE1, ANKRD45, ANKRD54, ANKRD55, ANKS1B, ANO10, ANP32E, ANTKMT, APBB3, APH1A, APOBEC3D, APOBEC3F, APOC1, APOE, ARHGAP20, ARHGEF25, ARL15, ARL5A, ARL5B, ARMC10, ARVCF, ASF1A, ASPHD1, ASTN1, ATG16L1, ATP13A1, ATP6V1B2, B3GALT1, B3GAT3, B3GNT6, B3GNT7, B4GALNT1, BABAM1, BCL9, BEND6, BHMT, BLTP3A, BMPR1B, BNC2, BOD1L1, BOP1, BORCS5, BPTF, BRAT1, BRINP2, BTBD10, BTBD16, BTN1A1, BTN2A1, BTN3A3, C10orf71, C12orf43, C16orf89, C18orf63, C1orf54, C22orf31, C3orf38, C4orf51, C5, CA14, CA7, CABP2, CABP7, CACNA1A, CACNA1D, CADM3, CALCRL, CAMK1G, CAPN2, CAPRIN2, CAPS, CAPZA1, CASP6, CAV3, CCDC191, CCDC78, CCDC88A, CD180, CD274, CD48, CDC34, CDH1, CDH7, CDK2AP2, CDK4, CEMP1, CEP76, CEP95, CFAP298, CGGBP1, CGN, CHADL, CHMP3, CHMP6, CHST11, CIAO3, CIDEB, CIROZ, CKB, CMIP, CNTRL, COLGALT1, COP1, COPA, COQ7, CORO7, CPE, CPT1A, CRPPA, CRYL1, CTNNBIP1, CXCR2, CYB5R2, CYP27B1, CYREN, CYTH1, CYTIP, DAB2IP, DAPK2, DBN1, DCAF8, DDX5, DESI1, DGKQ, DHRS1, DHRS7B, DHRS7C, DMGDH, DNAJB4, DNAJC10, DNAJC12, DNAJC2, DRC1, DSE, DSG4, DTNA, DTX3, DUSP16, DUSP19, DUSP6, DYNC1LI2, EDDM3A, EDDM3B, EEF1AKMT1, EEF1AKMT3, EEF1G, EHBP1L1, EIF4B, EIF4EBP3, ELF2, EMILIN2, EML3, ENKUR, EP300, EPC2, EPHA3, ESPL1, EXOSC2, F12, FABP4, FAM107B, FAM124A, FAM169A, FAM184A, FAM185A, FAM234A, FAM47E, FAM47E-STBD1, FAM89B, FASTKD1, FBXL13, FBXO43, FERD3L, FGF19, FGF20, FGFRL1, FLACC1, FLRT1, FOXA3, FRK, FRRS1, FTCDNL1, FYTTD1, GABARAPL2, GAK, GALR3, GAPVD1, GATA3, GCAT, GDF7, GET3, GFM2, GGA1, GHITM, GID8, GJA10, GJC2, GJE1, GLB1L3, GLI4, GLT1D1, GLYR1, GNA11, GNA15, GNAT2, GNG2, GOLGA8J, GPAM, GPC6, GPM6A, GPR180, GPX4, GRK6, GSTK1, GUK1, GZMM, H1-0, H2AC15, H2BC15, H3C11, H4C11, H4C12, H4C13, HACD1, HACE1, HAGHL, HAPSTR1, HBA1, HBA2, HBEGF, HBQ1, HEATR5A, HELB, HEMK2, HERC4, HID1, HMGCS1, HMGN4, HNF1A, HORMAD2, HOXC12, HOXC13, HSF1, HTR1F, IDUA, IFFO2, IFNGR2, IGHMBP2, IKBIP, IL17D, IL22RA1, IL36G, ILRUN, INF2, INHA, INTS8, IPO8, IQCE, IRX3, ITGA2, ITPKA, KBTBD3, KCNJ3, KCNK16, KCNK17, KCNK7, KCNQ3, KCNV1, KCTD13, KCTD17, KCTD8, KIAA0586, KIF13A, KIR2DL3, KLHL20, KLLN, KRT20, KRT77, KRTAP2-3, KRTAP2-4, KRTAP4-7, KRTAP5-5, KYAT1, L3MBTL2, LAMP1, LCN12, LCNL1, LEP, LFNG, LHFPL4, LIMD2, LIN28B, LIPT1, LMNB2, LRRC17, LRRC72, LRRC8A, LTB4R2, LTK, LUC7L, LYN, MAP3K3, MAP3K4, MAP6D1, MARK3, MARVELD3, MAU2, MBIP, MCCC1, MCM9, MCTP1, ME3, MED9, MEI1, METTL1, MICAL2, MILR1, MITD1, MKRN2, MKS1, MMAA, MMP3, MMP7, MN1, MNX1, MOCS2, MRGPRD, MRGPRF, MRGPRX3, MROH8, MRPL21, MRPL34, MRPL9, MRPS28, MRPS31, MRS2, MSANTD2, MSMO1, MTA2, MTF2, MTX2, MYG1, MYH13, MYO1A, NAB2, NAE1, NAGPA, NAPEPLD, NCEH1, NCKAP1, NCSTN, NDRG1, NDUFAF6, NDUFB4, NEMP1, NEU3, NHLH1, NHLRC2, NIBAN3, NIPAL3, NKX3-2, NLRP3, NOCT, NOL12, NOL4L, NOM1, NOP9, NOS2, NOSIP, NPC1L1, NPHP3, NPIPB4, NSA2, NTF3, NTHL1, NTS, NUP35, NUP37, NXPH1, OAZ3, OBSL1, OR14A16, OR14J1, OR1D2, OR2L3, OR2M5, OR3A2, OR51T1, ORAI2, OS9, OSBPL11, OTOP2, OTOP3, OTX1, OXGR1, OXR1, OXTR, P2RX7, PABPC1, PAPPA2, PARPBP, PARVA, PARVB, PAX8, PCLO, PDCD1LG2, PDCD2, PDE2A, PDP2, PDXP, PDZD8, PEA15, PEX13, PEX19, PFDN5, PHF20L1, PHTF2, PIK3R5, PIP4K2C, PITPNM1, PKD1, PKN3, PLA2G12A, PLCB1, PLEKHA5, PLEKHG4B, PLEKHO1, PLG, PLPPR5, PLSCR2, PLXNA1, PML, PMM1, PMPCB, PNPLA3, POGK, POLDIP3, POLG2, POLQ, POLR2E, POLR2J, POLR2K, PON1, PON3, PPFIA4, PPIG, PPL, PPP1R3C, PPP3CC, PPT1, PRAM1, PRDM12, PRDX6, PRKAB1, PRKCA, PRR5L, PRR7, PRSS55, PSAP, PSD4, PSG9, PSMB1, PSMC2, PSMG2, PTEN, PTER, PTGDS, PTH, PTK7, PTPN12, PTPN2, PUS10, QTRT2, RAB14, RAB26, RAD51B, RALGAPA1, RANBP3, RANGAP1, RASA4B, RASD2, RASGRF1, RASSF9, RBM45, RBMS3, RC3H1, RD3L, RDH16, REDIC1, RESP18, RFPL3, RGR, RIPOR3, RIPPLY3, RLF, RNASE10, RNF103, RNF103-CHMP3, RNF135, RNF169, ROM1, RPAP1, RPL19, RSBN1L, RTL1, RUBCN, RWDD2B, SAAL1, SAG, SAMM50, SBNO2, SCAF11, SCN1A, SCX, SEM1, SERHL2, SERPINC1, SFT2D2, SH3BP1, SH3RF1, SIM1, SKOR1, SLC17A9, SLC18A1, SLC18A2, SLC25A3, SLC26A1, SLC26A5, SLC28A3, SLC34A2, SLC35A4, SLC38A10, SLC4A10, SLC4A9, SLC5A11, SLC66A1, SLC6A15, SLFN11, SLFN12L, SMAD3, SMIM14, SMURF2, SNRNP40, SNRPC, SNTB2, SNTN, SNU13, SORBS3, SOX1, SP9, SPAG9, SPCS2, SPECC1L, SPTBN5, SRA1, SREBF2, ST7L, STAC2, STAT6, STK38L, STOML1, STRA8, STRADA, SUGP1, SUSD3, SYMPK, SYT4, TAC3, TACO1, TADA1, TAF3, TANGO6, TAT, TBC1D13, TBP, TBX19, TCP10L, TDRKH, TDRP, TEKT4, TERB1, TERF2IP, TFRC, TGDS, THNSL1, TIGIT, TIMM9, TMED5, TMEM11, TMEM139, TMEM140, TMEM192, TMEM198, TMEM212, TMEM33, TMEM50B, TMEM60, TMSB10, TNFRSF10D, TNFSF8, TNS2, TOGARAM2, TOMM20L, TOMM40, TOPBP1, TOR1A, TOR1B, TP53BP2, TP53I11, TPH1, TPK1, TRIB1, TRIM61, TRIOBP, TRMT61A, TSC2, TSFM, TSGA10, TSKU, TSPAN18, TSPAN31, TSR1, TUFT1, TUT1, TXK, TXNRD3, UBA5, UBN1, ULK2, UNC13A, UQCR10, USHBP1, USP16, USP36, UTP4, VAMP5, VAMP8, VANGL2, VGLL3, VPS13C, VSTM5, WASHC2C, WDR43, WDR91, XPR1, XRCC6, XRRA1, YTHDF3, ZBTB37, ZBTB39, ZC3H7B, ZCCHC17, ZDHHC12, ZDHHC23, ZER1, ZFAND4, ZFP41, ZFP90, ZKSCAN4, ZMAT5, ZNF101, ZNF114, ZNF138, ZNF165, ZNF184, ZNF277, ZNF281, ZNF282, ZNF285, ZNF311, ZNF322, ZNF354A, ZNF382, ZNF391, ZNF398, ZNF425, ZNF461, ZNF529, ZNF567, ZNF626, ZNF638, ZNF654, ZNF669, ZNF670, ZNF695, ZNF763, ZNF775, ZNF786, ZNF80, ZNF850, ZNF98, ZNRD2, ZSCAN16, ZSCAN9, ZSWIM2, ZWINT

Column: 12916_2019_1364_MOESM1_ESM.xlsx-Table_S6a-Table_S6a_nominated_genes_from_NAFLD_GWAS_and_disease_seveirty_NAS_score_Fibrosis_and_Liver_enzymes
Caption: Data for this study were collected from the eMERGE Network [**1**]  One excel file with 6 master tables divided into 18 table-sheets. (XLSX 227 kb)
Genes (91): ABI1, ACE, ADA2, AP2B1, ATP13A1, ATP4B, BORCS5, C5orf15, CCDC85A, CCDC9B, CCNJ, CD69, CDH3, COG6, COLGALT1, DGLUCY, DMRT1, DROSHA, DUSP16, DUSP6, FAM117B, FAM185A, FBXL13, FGD2, FNDC1, FYRD1, GLCE, GRK1, HDHD5, HHAT, IL10RA, IRAK4, JAZF1, KIF16B, LPCAT4, LRRC17, LYLDT1, MCTP1, MSRB2, MTCH1, MYBL1, NDRG2, NHLRC2, NRG3, NTN4, OR8S1, PANX3, PARP14, PARVB, PDE10A, PNPLA3, PRCC, PTPN12, PUS7L, RESF1, RPS6KA5, RTL1, SAMM50, SDC1, SEMA3E, SIAE, SLC12A2, SLC18A1, SLC26A5, SLFN14, SOFU1, SOHLH2, SP4, SPOCK1, SPRY4, SULF1, TECTB, TIMM9, TMEM121B, TMEM255B, TMEM63C, TOMM20L, TRAPPC6B, TRIB1, TRPV5, TUBB4A, UCN3, UQCRFS1, VCAN, XDH, XKR6, ZC3H13, ZFAT, ZFP90, ZNF101, ZNF354B

Column: 12916_2019_1364_MOESM1_ESM.xlsx-Table_S6a-Unnamed_1
Caption: Data for this study were collected from the eMERGE Network [**1**]  One excel file with 6 master tables divided into 18 table-sheets. (XLSX 227 kb)
Genes (96): AIRIM, ALK, ANKRD6, ARHGAP26, ATP6V1B2, B3GNT7, BPNT2, C1orf226, C1orf94, CACNA1D, CAPN13, CAST, CDCA8, CGN, CLRN1, CMIP, CNTN6, COL18A1, CSMD2, DEFB128, DGKH, DLGAP3, DNAAF10, DNAH11, DPY30, EMX1, EPHA10, ERBB4, FABP1, FIBIN, GALNT14, GEMIN2, GNL2, GRIK3, GSTT1, GSTT2B, HDGF, IL15, IL17RA, ILRUN, INHBA, ITGB5, ITPR3, KIAA0586, KRTAP5-5, L3MBTL1, LAMP1, LBH, LCLAT1, LCOR, LEP, MAPK4, MEMO1, MUC13, NCBP1, NDUFAF6, NIBAN3, NOS1AP, NR5A2, NTN1, NUTM1, OLFML2B, OSBPL5, OXGR1, PAX8, PEX12, PNO1, PRMT7, PTPRG, RNF135, SEMA5A, SIGLECL1, SKP2, SLC30A6, SLC47A2, SLC7A6OS, SMPD3, SNRPB2, SPAST, SPATA46, SUDS3, SYK, TFPI, TIGIT, TNFRSF21, TRIM45, TRIOBP, TTC27, TUFT1, UBXN7, VCPIP1, VWC2, XDH, YPEL5, ZFP2, ZNF365

Column: 12916_2019_1364_MOESM1_ESM.xlsx-Table_S6a-Unnamed_2
Caption: Data for this study were collected from the eMERGE Network [**1**]  One excel file with 6 master tables divided into 18 table-sheets. (XLSX 227 kb)
Genes (86): ALK, ANKS1B, ARHGAP8, ARSK, BIRC6, C16orf95, CAPN13, CCDC169-SOHLH2, CDH1, CFAP58, CREBBP, DENND1C, DISC1, DNASE1, DPY30, DRD1, ELL2, ELSPBP1, ERAP2, EXOC8, FAM107B, FAM161A, FSIP1, GALNT14, GATAD2A, GLRX, GMIP, GPR150, IL1A, IL1RN, IL36A, IL36G, IL36RN, IL38, INPP4B, KLHL24, LBH, LCAT, LCLAT1, LIN28B, LIX1, MAP10, MAU2, MCF2L2, MEMO1, NFATC3, NLRC4, NOAZFP, NTPCR, PARVB, PCNX2, PCSK1, PDF, PLA2G15, PSD4, PTPRD, PUM2, RFESD, RGMB, RHOBTB3, RIOK2, RNF150, SIPA1L2, SKIC3, SLC25A18, SLC25A23, SLC25A41, SLC7A6, SORCS3, SPAST, SPATA9, SPRTN, TATDN1, TGFB1, THBS1, TNN, TRAP1, TRIM61, TTC32, UTP4, WASHC5, WDR35, YIPF4, YPEL5, ZNF398, ZWINT

Column: 12916_2019_1364_MOESM1_ESM.xlsx-Table_S6a-Unnamed_3
Caption: Data for this study were collected from the eMERGE Network [**1**]  One excel file with 6 master tables divided into 18 table-sheets. (XLSX 227 kb)
Genes (58): ADAMTS9, AMN1, ANKS1A, ARHGAP8, B3GNT2, BIRC6, CCT4, CDCA7L, CHCHD5, CKAP2L, COMMD1, DNM1L, ETFBKMT, FAM171A1, FAM221A, FGD4, H3-5, HGF, HS3ST5, IDO1, IDO2, IL36B, IL37, IP6K3, ITGB8, KLHL7, LEMD2, LPAR2, MACC1, MEF2B, MLN, NDUFB9, NLRC4, NSMCE2, NT5DC4, PACSIN1, PBX4, PCDH9, PCLO, POC1B, PTPRN2, RAPGEF5, SCUBE3, SEMA3C, SEMA3D, SINHCAF, SLC20A1, SLC25A26, SLC25A48, SLC30A6, SP8, TAF11, TCIM, TCP11, TMEM196, YARS2, YIPF4, ZNF572

Column: 12916_2019_1364_MOESM1_ESM.xlsx-Table_S6a-Unnamed_4
Caption: Data for this study were collected from the eMERGE Network [**1**]  One excel file with 6 master tables divided into 18 table-sheets. (XLSX 227 kb)
Genes (23): ATP2B1, BFSP1, CLMB, COX4I1, DCN, DSTN, EMC8, ESF1, FLRT2, FLRT3, FOXF1, GALNT4, GINS4, IRF8, MTHFSD, NDUFAF5, OTOR, POC1B-GALNT4, SCUBE1, TASP1, TTLL12, ZMAT4, ZNF133

Column: 12916_2019_1364_MOESM1_ESM.xlsx-Table_S6a-Unnamed_5
Caption: Data for this study were collected from the eMERGE Network [**1**]  One excel file with 6 master tables divided into 18 table-sheets. (XLSX 227 kb)
Genes (8): ARHGAP8, MPPED1, NUP50, PARVB, PNPLA5, PRR5, RTL6, SHISAL1

Column: 12916_2019_1364_MOESM1_ESM.xlsx-Table_S6c-Unnamed_2
Caption: Data for this study were collected from the eMERGE Network [**1**]  One excel file with 6 master tables divided into 18 table-sheets. (XLSX 227 kb)
Genes (6): CEBPA, FLI1, NFIL3, PPARG, SPI1, TF
